Paper: PMC10995915
Source: Rummagene, which extracts columns of genes from supplementary tables. Genes are given as human symbols even where the study used another organism, and not in the table's order.

Column: mmc1.xlsx-Table_S11_GenexGene_hum_vs_mou-Gene_x_Gene_comparison_hKITalt_signature_vs_mKit_K641E_signature; mmc1.xlsx-Table_S13_PathxPath_hum_vs_mous-Table_s13
Genes (854): NR2E1 LKAAEAR1 USP43 NCLN DPP7 SOX10 SLC24A4 NHP2 ANKRD23 RAB5B ROBO2 PAG1 DUSP16 BAK1 TSFM HS3ST2 TRIP13 GPRIN1 ZFYVE28 IRX2 FEM1A POMT1 TRIM7 MAPRE1 LIN37 MAP1S HASPIN KIF1C MEPCE DOT1L PTMS SORBS3 TACR2 AIFM2 NXN MXD4 MITF MANEAL SLC25A13 CCDC22 HOXC11 TMEM220 NUP188 JAG2 MON1A MICA NECAB2 AP1M1 CHAC1 ATOX1 YARS2 HOXB13 GPAT4 LZTR1 BCAR1 MAD1L1 RHOB LHB CUTA DUS3L UQCRFS1 TFAP2A LYST ESRP1 NSG1 RPS6KA4 FBXO32 CTNNA1 TP53I13 IRX3 DENND5B DDX41 IL16 DIS3L2 SDHA MCOLN1 SLC39A6 SNAI2 QDPR TAF6L CCL18 ABCG2 HABP4 VAT1 ATP9B MCRIP1 MPPE1 SALL3 CDH15 RASSF3 PRELID1 ST7 FGD1 UAP1L1 KRTAP19-1 DHRSX UNC119 AP3M2 LRWD1 PPARGC1A TPCN2 TBCD RPP25 RTF2 TOMM40 FOXD1 NSDHL NFIC SEPTIN3 SEMA3C THOC3 MCUR1 PWWP3A ALX1 PIP4K2C TMEM240 TIRAP UBE2R2 SLC39A3 CACFD1 MC1R SHPK APOLD1 DMBX1 ZNF341 SOX4 PSMC3IP NPLOC4 TNPO2 FAM171A2 MAF MAPK1 RFLNB TOP3A SIGIRR FOXRED2 MYO9B CASKIN1 BCL2 PPP1CA PDK2 FAM53C GPR153 KCP TRIM26 ATP11A RCE1 UQCC2 ECI2 TICAM1 TUBB3 PPAT MACROH2A1 PSMD9 SMC1A ELFN1 EXOC2 LPIN2 RAB32 USF2 MAP2K7 CHRM1 TSPAN4 TMEM160 CCL28 TBC1D16 PPM1H SIRT2 KRABD3 SLC19A1 KIF20A CHAF1A DCAF7 GBX2 SNTA1 DYRK1B CASZ1 AMER2 PLPPR4 MAP2K2 NKD1 SSH1 MIEF2 LRRC45 CYSTM1 TINCR ADAM11 NDUFA9 CISD1 GNB1L HRH2 MELK TUBB4A FOCAD CCDC171 COX10 CLPB KLC2 VARS2 LONP1 LAMA1 BPHL HMOX2 SLC66A2 TEAD4 TALDO1 MED22 FXYD6 ARHGDIA DAPK3 KAZN THOP1 WFS1 MSX1 GEMIN4 LRRC3 MYBBP1A GPSM1 MED15 FHOD3 TTYH3 ZBED3 RCAN3 DTL PAX9 ATP6V1F LRFN1 CD9 TULP3 CTNNA2 FAM89A FANCC MRPS12 DGKQ SLC35G6 LETM1 RUNX3 ADAT3 POLR2E MACIR ACOT9 MRPL41 GALK1 DAZ1 BEAN1 PWWP2B SORD STUM FAAP100 CDC45 LIG3 SOX1 NEIL2 TOLLIP PTGES2 NPR2 GATAD2A SRA1 PTCD1 RAC3 EVC IP6K1 DDA1 SCARB1 PCYT2 CHMP1B WIZ TUBB ZFAND3 EMC3 PIK3R2 ANKRD13B DERA SH3GL2 STX18 SH2B2 S100A10 LHX1 GMPR SLC25A4 KIAA1549L PRG2 SNX25 CTXN1 CDK5RAP1 LRRC43 SLC25A25 PSMD8 HCFC1 CDK15 MCCC2 ERF PPARD CARM1 SLC7A5 TEKTIP1 SLC26A6 KIF1A MGAT5B GLOD4 HOMER3 UNC13B H2AZ1 ATP5F1B COQ10A PAX3 KIAA1191 DIPK1B CTTN GNAL ZFP92 POR HELZ2 SLC25A23 EIF5A CACHD1 SHMT2 FAM219A FZD9 ZNF71 CDYL NDUFA11 PAFAH1B3 ARHGAP39 RGS12 SCAMP4 G3BP1 DIRAS1 DAZ3 BBC3 CCDC149 FBXW9 SAFB2 THAP8 OR9G9 PNMA6A MAEA PATL1 GRHPR CCND1 PIAS4 NHSL1 EPHX1 DTX4 HMG20B NDUFS8 NATD1 PARD6G LRRC2 RPA1 CENPA CNTFR HPCAL1 HTT CSNK1G2 NUDT14 ABCC2 TMEM164 SACK1H REEP4 AATF FOXRED1 SIRPA ASPSCR1 ABR LBX1 TP53INP2 SCO2 NT5M KANK1 ARMC9 ADCY9 CIC NAB2 HK2 FAM222A EMD SIMC1 BAHCC1 GTF2IRD1 HROB NDST1 PDXP DOHH FAM174C CERS1 USP35 RDH13 KCTD15 NR2F6 SIM2 SLC6A8 RPTOR FLII TM6SF2 GPR161 PDK3 CHKA BEST1 BAIAP2L2 PFAS PIK3CD CLUH SLC4A2 WDR13 ARVCF EN2 CPQ CCNE1 BIK NACC1 BCL7A GLA ZNF703 VEGFB TPPP FSTL4 LSS ATG4D TMEM11 HNRNPAB SLC35F6 FAM53B FMN1 SLC6A17 SREBF1 TEX264 HSF4 BLTP3A GNPDA1 MAP3K10 GSK3A ASPNAT TMEM175 MVK MTCL1 TEAD3 EGLN2 ZNF777 PPFIA3 RAB3IL1 MTFP1 MYO10 GNAI1 HGS TBKBP1 KHSRP PKN3 PPP5C ALG8 SLC34A1 INSYN1 CTNS AGPAT2 KDM4B ULK3 PTRH1 TCF19 CAPN1 CTSD NKX2-2 TLCD3A TRIM3 ZZEF1 APC2 GRPEL1 NRSN2 ZNF653 MGAT1 NDUFV1 B4GALNT3 HES4 KIF26A PDHA1 PPARGC1B ILRUN GAB2 GBA2 TXNRD2 ARHGAP8 USP46 PTDSS2 EIF5A2 RRAGA TRPV2 MAPK7 DAPL1 RANBP3 MLANA GPR143 CPA2 KCNJ12 HSPA9 FOXF2 ACTR1A POMZP3 GAPDHS SPTBN2 CCDC107 CACTIN USP36 BOK RASSF1 TIMM44 PITPNM1 RAB5C HSPB1 TMEM201 CYP2U1 PPIF DUSP3 PEBP1 RABIF ENTREP1 SMIM29 ALKBH7 RYR1 FAR2 ST6GALNAC2 ATPAF2 UCKL1 ADIPOR2 CBX4 ASXL1 ZBED1 SYDE1 ACCSL GNA11 PAICS TMCC2 TRIM63 F12 COMTD1 AIFM1 HARS1 MPDU1 RAP1GAP ARX AXIN2 RPS6KB2 MRPS2 MFSD12 DDRGK1 TLE1 PTPN23 LRFN4 NXPH4 ZNF749 RTN4R EPM2A FAH CDC25B CECR2 WTIP B3GNT4 OCA2 QPRT VPS53 ATP5MC3 TBC1D9B RENBP PIP4K2A FBXW5 RGS9BP E2F1 ARMC6 SLC7A1 STK32C MYO1C DPAGT1 TSPAN10 H2AJ ELK1 DAPK1 CPEB2 EMP3 PTP4A3 CHMP6 SYT14 CABLES1 PPP2R5B GLI1 SLC38A8 DEAF1 FDFT1 UBAP2 DGCR6 BAIAP2 TYRP1 APOO PHF2 SUV39H1 TXNL4A BTBD9 MBD3 KIT NDUFC2 GLRA1 POLG ELAC2 PPP1R26 RREB1 TMPRSS13 WDTC1 CTSF CTDP1 POLR1A DDX39A GDF1 AARS1 NUDT2 IRF4 TCOF1 SACK1G HDHD5 SLC16A6 SLC37A4 MAP4 MAML1 FCRLA SLC25A11 MBP AK8 CDK16 CEP89 FOXM1 PEMT TRPM1 C1QL4 MORN4 RABL6 ZSWIM8 NSMF TOM1L2 HMGXB3 VDAC1 TSPAN17 PMEL CLN6 GRK6 WDR1 HAGHL ALDH16A1 SLC6A15 WDR81 MID1 MCM4 PI4K2A DCPS STXBP1 STT3A TMEM134 SPAG5 LLGL1 ENDOG DCTN2 TMEM138 TBL1X PPFIA1 CFAP46 PITX1 CLCN7 FN3K ASIC3 CBARP SLC3A2 VPS37D CCDC124 CDCA7L PI4KA AK1 PDZRN3 NUBP2 SEMA6A GOT1 PARVA CYB561A3 CFAP184 SLC35A4 CDIP1 RRBP1 CLPP MMP17 SLC5A10 EFNA2 PRODH SIK2 MGAT4B GREB1 EGLN3 TMEM147 SCIN PITX2 DBN1 MRPL4 EMC6 TANGO2 PIN1 DHRS7B SOCS6 STIM1 CACNG4 INPP4B PKMYT1 METRNL LZTS1 MICALL1 ZFP3 TPRN MICAL2 ACADS ANKFY1 ANKRD52 PRPF8 PGBD5 FITM2 DSTYK ESPL1 TMEM120A RTTN MARCHF9 EBF4 PLAA NR4A3 MAPK8IP1 CDC25A ITPKB BORCS5 NDUFS7 CORO1B DPYSL4 CDT1 FHIP2B DPP9 CBX2 SH3GLB2 PTPRS SLC25A51 SRD5A3 FADD NOA1 SPC24 GABRG3 PMP22 ZDHHC11 MGST3 HS1BP3 CRACD GPI MPV17L2 TMEM97 PELI3 UBTD1 LAMC3 HADH ULK2 GYS1 RAI1 TESK1 KIFC1 PSEN2 YIF1B CCDC86 DXO POLR2L MMAB MRM3 MYO1D CS DGCR6L DUS1L SLC27A4 RMC1 AMDHD2 TUBB2A WBP11 CNOT6 SP5 ALG9 SLC25A10 AP5S1 INCENP ZFYVE27 HIGD2A FAM193A RHBDL3 LARP1 RETSAT QPCTL KCNIP3 MARS1 MDGA2 HACL2 GTF2F1 MTCL2 IRX5 PITPNA APCDD1 NELFA MSANTD3 NDUFA8 POU4F1 TMEM161A CLTB PDE10A ANKRD9 GUF1 SNRPC DUSP8 MBD6 POLR2B PDZD4 MCF2L ALKBH5 RBFA H2AC25 PRR22 DUSP14 TIMM13 RAB3A NCS1 UCK1 PAK4 THAP7 ABCD1 ANKRD39 DNLZ WDR62 ELSPBP1 NEDD4L DYNC2I2 SMARCA4 SEPTIN5 SGTA ZDHHC16 ADAM30 FAM124A CBLN2 TGIF1 KIF24 NSUN5 CAMTA2 PKHD1 ADAMTS2 HRAS TLE5 SLC29A4 UQCRC1 ATP6V0A1 ZNF74 PRRC2A CDH3 SCD MNT

Column: mmc1.xlsx-Table_S11_GenexGene_hum_vs_mou-Unnamed_3
Genes (236): MRPL41 HASPIN LRWD1 TIRAP CLUH NELFA USP36 DDX39A PRPF8 MAP2K2 SIMC1 VARS2 REEP4 DUSP3 UCK1 WFS1 HMGXB3 CLTB PSMC3IP ACOT9 CBX4 PRODH POLR1A H2AJ CDC25B RETSAT CHMP6 WIZ PIN1 MORN4 PDXP UBAP2 RAP1GAP NSUN5 TMEM120A PTGES2 NUP188 GRK6 TMEM11 NDUFA8 TSFM SCARB1 TBC1D16 GLOD4 GREB1 RUNX3 GLA HSF4 GOT1 CCDC149 FOCAD PPARD GYS1 FOXM1 H2AZ1 RASSF1 BAK1 TCOF1 ELAC2 ENDOG CHAF1A CYP2U1 NEIL2 POLR2E KIFC1 FOXRED1 TMEM160 SLC6A17 CACTIN FDFT1 SLC7A1 SLC25A13 THOP1 NKD1 MRM3 CDC45 CERS1 DPP9 POMT1 MAD1L1 TNPO2 CPQ RAC3 LARP1 CDT1 EIF5A TMEM147 TRIP13 PKMYT1 RPP25 NXPH4 DOHH SH2B2 NUDT14 JAG2 PRRC2A LSS E2F1 B4GALNT3 CCDC124 RANBP3 AIFM1 SCIN CDK5RAP1 SLC25A25 NOA1 PSMD8 TXNL4A NPLOC4 PATL1 TCF19 PLPPR4 EMC6 FEM1A DUS1L ANKRD9 ATPAF2 MELK TMEM161A COX10 AATF HK2 NT5M SACK1G POR POU4F1 ASPNAT GRPEL1 FITM2 GTF2F1 MAP1S LONP1 DOT1L VDAC1 HTT HNRNPAB TIMM13 CDH3 PEMT PKN3 CASKIN1 LETM1 KIF26A CDCA7L RAI1 KLC2 CCNE1 ALG8 MED22 GNB1L POLR2L DIRAS1 CLPP SALL3 MACROH2A1 NDUFS7 BOK SLC7A5 SNRPC SHMT2 STK32C MYBBP1A SPTBN2 TLCD3A SLC3A2 TOMM40 CLPB HROB PPIF RPTOR TBKBP1 TIMM44 KHSRP NCLN SLC19A1 SPAG5 NDUFA11 EBF4 GRHPR TMEM97 TMEM201 INCENP SYDE1 DTL MPV17L2 CCDC86 SPC24 DCPS NDUFS8 PSMD9 CENPA MARS1 UQCC2 PFAS ILRUN EGLN3 G3BP1 CCND1 MITF NHP2 ADIPOR2 ESPL1 RABL6 PEBP1 DDX41 GATAD2A PI4K2A HSPA9 FAM89A NDUFA9 SIGIRR ARHGAP39 ANKRD52 DUSP8 APOO FOXD1 GALK1 DHRS7B SREBF1 CHAC1 CARM1 YARS2 ATOX1 CS PIK3R2 MTCL1 HRAS NHSL1 CDC25A NDUFV1 SLC6A8 MRPS2 MRPL4 PGBD5 PTRH1 MAML1
